Paper: PMC10104878 (part 88 of 99)
Source: Rummagene, which extracts columns of genes from supplementary tables. Genes are given as human symbols even where the study used another organism, and not in the table's order.

Column: 41419_2023_5788_MOESM3_ESM.txt--Unnamed_1090
Caption: on five independent GBM expression datasets for all the human TFs [33] (Supplementary Table **S2**)  Supplementary Table S2
Genes (26): DISC1 CC2D1A ARHGAP15 FGF5 CCNK MAST2 KCNH6 DIAPH1 RNASE3 ADM2 GPX2 SIGLEC8 ANGPT4 SPN CHRNG TNS4 HAND1 IFNA21 MED16 GSK3A SMPD1 ST8SIA3 PATZ1 CACNG6 SSTR5 ABCA7

Column: 41419_2023_5788_MOESM3_ESM.txt--Unnamed_1091
Caption: on five independent GBM expression datasets for all the human TFs [33] (Supplementary Table **S2**)  Supplementary Table S2
Genes (20): ACP3 APOC3 HACL2 RGR CCNP SSX1 NPM2 PSMD5 SACK1A CIDEA GCKR GPR68 RNF122 FUT6 KLK5 MMP24 PLXNB1 PDE4C PPAN NTN1

Column: 41419_2023_5788_MOESM3_ESM.txt--Unnamed_1092
Caption: on five independent GBM expression datasets for all the human TFs [33] (Supplementary Table **S2**)  Supplementary Table S2
Genes (20): COL11A2 DAO CAMKV PSG6 ADAP1 RPL15 PDE4DIP DGKE LRRC56 NCR2 C8G PRRX2 CXCR6 AGPAT2 PROS1 ESS2 KCNJ5 DNAJC16 ZNF839 RSPH6A

Column: 41419_2023_5788_MOESM3_ESM.txt--Unnamed_1093
Caption: on five independent GBM expression datasets for all the human TFs [33] (Supplementary Table **S2**)  Supplementary Table S2
Genes (26): APOBR GRIN1 CLRN1 KIR2DS3 PDE6A VPS52 INSL3 MAGEA11 KRTAP4-2 PGK2 CETN1 POLR2A BRF1 FGF6 MOGAT2 AURKC AHSP KAZALD1 FBXL18 TMEM63A ADGRD2 SIGLEC6 CORO1B LBP ART5 PLSCR3

Column: 41419_2023_5788_MOESM3_ESM.txt--Unnamed_1094
Caption: on five independent GBM expression datasets for all the human TFs [33] (Supplementary Table **S2**)  Supplementary Table S2
Genes (24): PITPNM3 CASR FGF18 RAI1 TCF12 RHOD ZAN PIWIL2 PPP1R2C ITGA9 PDE6G GBX1 HNF1B ARMC6 SCN4A ZNF771 NAPSA PTGER2 FCN2 MYLK2 TMPRSS2 SYT5 CLTA SEC14L4

Column: 41419_2023_5788_MOESM3_ESM.txt--Unnamed_1095
Caption: on five independent GBM expression datasets for all the human TFs [33] (Supplementary Table **S2**)  Supplementary Table S2
Genes (26): PCDH11Y GALR3 PLAC1 TACR1 NKD1 PTGER4 COL10A1 PHF7 GRIN2B PCIF1 SPTBN5 SLC4A9 CACNA1B RNF39 HOXB9 FMO2 HDAC11 LARGE2 RTEL1 ACVRL1 DLX2 KCNA2 GAST SGF29 LEP CCIN

Column: 41419_2023_5788_MOESM3_ESM.txt--Unnamed_1096
Caption: on five independent GBM expression datasets for all the human TFs [33] (Supplementary Table **S2**)  Supplementary Table S2
Genes (26): CCDC172 GRIN2D LILRA1 OR5I1 RAB3D PDHA2 SIGLEC8 KCNJ15 TACR3 ANO2 TRAPPC9 ADAMTS2 ARHGEF5 KHDC1 PTPN6 DMPK CCDC38 MYH8 CROCC TFAP2D SFTPD SLC38A12 CEP41 TFAP2B SLC45A3 GAPDHS

Column: 41419_2023_5788_MOESM3_ESM.txt--Unnamed_1097
Caption: on five independent GBM expression datasets for all the human TFs [33] (Supplementary Table **S2**)  Supplementary Table S2
Genes (24): MROH7 HAPLN2 NPHP4 EDDM3A SPANXC CC2D1A CSMD1 GDPD5 CCDC33 MBD3L1 FAM186A TBX1 RBP5 GGT1 ASB2 PRDM2 IKZF4 PTPN7 PTGER3 PRNP SLC38A7 TNP2 KLK4 PCDHGB5

Column: 41419_2023_5788_MOESM3_ESM.txt--Unnamed_1098
Caption: on five independent GBM expression datasets for all the human TFs [33] (Supplementary Table **S2**)  Supplementary Table S2
Genes (25): STEAP4 TSSK3 MADCAM1 SMR3B FOXN4 PTPRC LMTK1 LGALS13 TPSB2 ACOT7 UBE2D4 USHBP1 TRMT61A ERICH1 TCF21 H2AX KCNB2 TRMT1 ZSWIM8 CR1 OR2H2 FBXO40 OXCT2 KCNS2 RBFA

Column: 41419_2023_5788_MOESM3_ESM.txt--Unnamed_1099
Caption: on five independent GBM expression datasets for all the human TFs [33] (Supplementary Table **S2**)  Supplementary Table S2
Genes (25): CLTCL1 FBXW4 TRPM8 DLX2 PER2 GUCA1C PDE5A SPINK5 OR12D3 UPB1 SQOR SPATA16 DYNLT2 CCDC28B GRM4 TOP3B CYB561 ALPG ALLC RHBDD3 KIR2DS1 KEL ARR3 KIF19 LDLR

Column: 41419_2023_5788_MOESM3_ESM.txt--Unnamed_1100
Caption: on five independent GBM expression datasets for all the human TFs [33] (Supplementary Table **S2**)  Supplementary Table S2
Genes (23): GNRH2 S1PR4 GHRL IL24 CD79A NRP2 GLUD2 RAB27A CPNE6 GRPR SLC5A10 KRT5 GPR101 RREB1 ACVR1B NAV3 KNL1 TERT TSSK6 IGL BSPRY CLTCL1 ATP4A

Column: 41419_2023_5788_MOESM3_ESM.txt--Unnamed_1101
Caption: on five independent GBM expression datasets for all the human TFs [33] (Supplementary Table **S2**)  Supplementary Table S2
Genes (24): CCDC70 RGS13 KRT9 SERPINB13 OXCT2 PPP5C CNGA4 DCBLD2 KLK13 B3GALT1 SLC4A9 AP4S1 EDN3 TESPA1 SSX5 TFAP2B PIERCE1 GNG13 ADAM22 PORCN CDK6 GSTA3 KIRREL2 LILRB3

Column: 41419_2023_5788_MOESM3_ESM.txt--Unnamed_1102
Caption: on five independent GBM expression datasets for all the human TFs [33] (Supplementary Table **S2**)  Supplementary Table S2
Genes (22): SERPINB7 RNASE6 AKR1E2 HADHA OR1A1 PYCR3 ADAMTS13 INTS15 MTMR10 GPR15LG SLC6A2 TFF2 TUBA8 KRTAP5-8 PAX8 TEKTL1 IVD MYT1 FGFR2 ATP2C2 HSF4 MYCT1

Column: 41419_2023_5788_MOESM3_ESM.txt--Unnamed_1103
Caption: on five independent GBM expression datasets for all the human TFs [33] (Supplementary Table **S2**)  Supplementary Table S2
Genes (25): FGFBP1 POMK MAX LYNX1 ZZEF1 RSU1 DOK3 GUCA1B COL9A1 CNTFR KRT23 RTP3 ZNF324B PFKFB1 ADAM20 USHBP1 TRIM48 TG DMXL2 CYP2S1 HGF AKR1C4 TM6SF2 IFNA6 MLLT10

Column: 41419_2023_5788_MOESM3_ESM.txt--Unnamed_1104
Caption: on five independent GBM expression datasets for all the human TFs [33] (Supplementary Table **S2**)  Supplementary Table S2
Genes (24): SFTPD TGM4 AGRP SIGLEC7 PSG1 CRCT1 LRRC41 PAQR5 OR1A1 STAT2 PERM1 BIK SIRPD CD160 SLC12A6 ZNHIT2 TRIM29 GNAO1 GUCA1A ADAM18 DRC7 PIGR SMARCC2 CEMP1

Column: 41419_2023_5788_MOESM3_ESM.txt--Unnamed_1105
Caption: on five independent GBM expression datasets for all the human TFs [33] (Supplementary Table **S2**)  Supplementary Table S2
Genes (20): FIBCD1 USP26 CLASRP NOCT TGM1 DOK1 SERPINB13 NCR3 KRT82 KCNE2 C11orf16 SPTB GUCA2A BTNL3 ZBTB37 PSD4 PARVG USP2 CSTL1 LARP4B

Column: 41419_2023_5788_MOESM3_ESM.txt--Unnamed_1106
Caption: on five independent GBM expression datasets for all the human TFs [33] (Supplementary Table **S2**)  Supplementary Table S2
Genes (25): ADAM7 BPIFA3 C1orf105 MEX3D ADAMTS8 GUCA2B SYT8 C5orf46 FUT3 SQSTM1 PKLR SPTBN2 NAALADL1 TGM3 NUDT7 MS4A6A JPH2 ZC3H7B IL18BP NCOR2 SYT15 RNASE7 FBXW10B CAPN11 TNFSF8

Column: 41419_2023_5788_MOESM3_ESM.txt--Unnamed_1107
Caption: on five independent GBM expression datasets for all the human TFs [33] (Supplementary Table **S2**)  Supplementary Table S2
Genes (21): SRC TNNC2 NF2 CDH8 COMMD4 TP53AIP1 SYNGAP1 COL11A2 GUCY2C ZNF335 PLA2G10 TM4SF5 DYRK1B ADAMTS7 FOXRED2 BPNT1 HES7 ZXDB TNXB PLA2G1B GFRA3

Column: 41419_2023_5788_MOESM3_ESM.txt--Unnamed_1108
Caption: on five independent GBM expression datasets for all the human TFs [33] (Supplementary Table **S2**)  Supplementary Table S2
Genes (22): DUOXA1 ADH6 MYO18B CDON WDTC1 KLK8 CASS4 GUCY2F SLC12A4 CSHL1 ENAM TNNI3 CLEC7A COL4A3 OR1E1 KRTAP1-5 LSS APOA2 ABCC8 PLG PROZ UBASH3A

Column: 41419_2023_5788_MOESM3_ESM.txt--Unnamed_1109
Caption: on five independent GBM expression datasets for all the human TFs [33] (Supplementary Table **S2**)  Supplementary Table S2
Genes (22): EPHB4 MFSD1 CACNA1H TMEM40 PAX3 CD1A SLC6A6 GALNT5 MYO3A KRTAP17-1 UROC1 PHF20 SYP PHLDB1 TAL1 TNP2 NPC1L1 CDH15 PERM1 OCRL LMAN1L SIRT5

Column: 41419_2023_5788_MOESM3_ESM.txt--Unnamed_1110
Caption: on five independent GBM expression datasets for all the human TFs [33] (Supplementary Table **S2**)  Supplementary Table S2
Genes (22): EXOC3L4 PCDHB1 KPLCE CYP2E1 TNK2 C21orf58 TRIM67 ZSCAN10 TMPRSS13 ASB10 USP22 TNXB PPP1R11 ATP2B2 MYOZ1 MPPE1 PAX8 KCNK17 DYRK1A CD209 EPS15L1 PTGDR2

Column: 41419_2023_5788_MOESM3_ESM.txt--Unnamed_1111
Caption: on five independent GBM expression datasets for all the human TFs [33] (Supplementary Table **S2**)  Supplementary Table S2
Genes (21): TPO TSPEAR NTN1 MARK2 SNX12 RIN3 TM4SF4 MCF2 IL17F DBP C4orf17 AQP10 TMC5 AGRN PRND IVL SLC22A4 CDK3 TBCD TM6SF2 ACTRT2

Column: 41419_2023_5788_MOESM3_ESM.txt--Unnamed_1112
Caption: on five independent GBM expression datasets for all the human TFs [33] (Supplementary Table **S2**)  Supplementary Table S2
Genes (21): ATP8A2 B3GNT4 FASN MICAL2 ISM1 CDX4 RIPK4 SVIL AGTR2 EPX CYP4F8 GYPA IL16 HAND2 GRK4 POMK WDR55 HLA-DOA TTN FUT9 RERE

Column: 41419_2023_5788_MOESM3_ESM.txt--Unnamed_1113
Caption: on five independent GBM expression datasets for all the human TFs [33] (Supplementary Table **S2**)  Supplementary Table S2
Genes (23): SPATA31H1 HDAC6 TGM2 GRIK5 OTOF SEMA6C TLR9 ELAC2 TNFSF18 GGTLC2 TRA CD177 SLC1A7 TBXAS1 CACNA1F NHLH1 CHRM2 SH2D3A OOEP CRYAA CYP4F2 PADI1 NR4A1

Column: 41419_2023_5788_MOESM3_ESM.txt--Unnamed_1114
Caption: on five independent GBM expression datasets for all the human TFs [33] (Supplementary Table **S2**)  Supplementary Table S2
Genes (22): B4GALT7 ABCC11 ASB14 EXOC3L2 TEX28 GDF11 LIM2 PAH TREML2 DMP1 MUSK CAPNS2 DNMT3L TLR1 SMPD1 RBFOX2 MID2 ST8SIA2 ADARB2 HPX CDKN2A PTH2

Column: 41419_2023_5788_MOESM3_ESM.txt--Unnamed_1115
Caption: on five independent GBM expression datasets for all the human TFs [33] (Supplementary Table **S2**)  Supplementary Table S2
Genes (19): SLC22A7 IL17A SOAT2 SCLY ATP12A ZIC5 TLR2 MVK KIF12 IL19 CALML3 GRID2 POLR2A PLCL2 TRMT9B SEMA4F BMF NEBL MASP2

Column: 41419_2023_5788_MOESM3_ESM.txt--Unnamed_1116
Caption: on five independent GBM expression datasets for all the human TFs [33] (Supplementary Table **S2**)  Supplementary Table S2
Genes (22): BRS3 FGF16 FGF6 MTHFR TNFRSF1B FAM153A SRF MYL1 AQP6 OR5I1 CASP10 SLC52A3 COL4A3 FHIP1A ALB KNDC1 A1CF RHBDD3 MOV10L1 SARDH SPMIP5 SLC13A4

Column: 41419_2023_5788_MOESM3_ESM.txt--Unnamed_1117
Caption: on five independent GBM expression datasets for all the human TFs [33] (Supplementary Table **S2**)  Supplementary Table S2
Genes (22): TPM1 HDAC11 MYO7B TTC39A RHOD SHANK1 GALP KRT20 PRSS21 HCFC1 SEMA7A FRMPD3 TUB CHRM4 IKZF1 BUB1 RRP12 CLDN6 PLSCR2 TAS2R7 MAP2K5 LRRC74A

Column: 41419_2023_5788_MOESM3_ESM.txt--Unnamed_1118
Caption: on five independent GBM expression datasets for all the human TFs [33] (Supplementary Table **S2**)  Supplementary Table S2
Genes (24): THAP3 SLC38A7 POU2F2 ESS2 RETN CHRM5 ATOH1 PPP1R2C AMACR RGS7 UMOD TRAF1 TPSAB1 DCAF11 RRP1 ZNF598 CCDC87 TAS2R9 KLF12 LILRB3 FGFR2 DNAJB12 ACRBP GUCY2D

Column: 41419_2023_5788_MOESM3_ESM.txt--Unnamed_1119
Caption: on five independent GBM expression datasets for all the human TFs [33] (Supplementary Table **S2**)  Supplementary Table S2
Genes (23): NKX3-1 DRD5 TLX3 NOVA2 BMP6 GNB1L JRK KIF2B CMTM1 MYH13 WNT6 C3AR1 CARMIL2 PKMYT1 TLE6 CA5B CACNA1A PPP6R3 KCNJ13 TMEM74B NPAS1 CXCR3 KLK14

Column: 41419_2023_5788_MOESM3_ESM.txt--Unnamed_1120
Caption: on five independent GBM expression datasets for all the human TFs [33] (Supplementary Table **S2**)  Supplementary Table S2
Genes (21): TNFSF4 GIT1 IL36R SPN CHRNA2 NR4A1 EQTN RETNLB ABHD6 ZNF213 IL17F HADHA ALKBH4 OR7C2 ARL4D SRCAP POU6F1 OGFR CD1A PRSS1 RAX

Column: 41419_2023_5788_MOESM3_ESM.txt--Unnamed_1121
Caption: on five independent GBM expression datasets for all the human TFs [33] (Supplementary Table **S2**)  Supplementary Table S2
Genes (22): CCDC149 DNAAF8 GPR137 HES2 FGF16 RARG GRIK3 COMMD4 TYROBP MYO18B CACNA1D ADPRHL1 ARTN NRL KHSRP ZNF589 TNS4 MLLT10 ADAT3 SLC25A37 H1-5 PDE4A

Column: 41419_2023_5788_MOESM3_ESM.txt--Unnamed_1122
Caption: on five independent GBM expression datasets for all the human TFs [33] (Supplementary Table **S2**)  Supplementary Table S2
Genes (23): LTK ACKR5 ESR1 ING4 TBC1D25 CD1B MPZ PPP4R4 MLN CHRNA3 DCT OAZ3 KSR1 SIGLEC5 COL14A1 H1-6 ADRA1D CRACR2A CACNB1 MFAP5 ALPG REST SCIN

Column: 41419_2023_5788_MOESM3_ESM.txt--Unnamed_1123
Caption: on five independent GBM expression datasets for all the human TFs [33] (Supplementary Table **S2**)  Supplementary Table S2
Genes (23): ODF1 PFKFB1 ROPN1 LATS1 FYCO1 DUSP26 PGP ZNF556 TAPBP PEAK1 TNS4 PLA2G6 ADRA1B HABP2 CCKAR SLC52A3 DNAAF8 CIMAP1A MTHFR ZC3H13 FOXL1 PIK3C2G ESR1

Column: 41419_2023_5788_MOESM3_ESM.txt--Unnamed_1124
Caption: on five independent GBM expression datasets for all the human TFs [33] (Supplementary Table **S2**)  Supplementary Table S2
Genes (23): CDHR2 GZMH PRG2 C3orf52 RPL35A INO80B SMOX PRSS21 TCF7 SLC22A6 ZBTB7B CARD14 KLK2 ZNF287 CCKBR TRMT2A ATP5MC2 SAMD11 SCARF2 SACK1F SACK1A CIMAP1A TULP1

Column: 41419_2023_5788_MOESM3_ESM.txt--Unnamed_1125
Caption: on five independent GBM expression datasets for all the human TFs [33] (Supplementary Table **S2**)  Supplementary Table S2
Genes (19): SLC8A2 MS4A12 PLG SGCD RBM12B HHLA2 FAM163A HBQ1 OR2H2 ALAD KLHL36 PGC SERPINB12 DNAJC5B SLC7A8 SLC28A1 P2RX6 SPTBN5 PGLYRP3

Column: 41419_2023_5788_MOESM3_ESM.txt--Unnamed_1126
Caption: on five independent GBM expression datasets for all the human TFs [33] (Supplementary Table **S2**)  Supplementary Table S2
Genes (24): MBD3L1 B3GNT4 HBZ SERPINB11 TCL1A TNS1 ANGPT4 INO80D UCN3 LZTS1 SLC6A5 PPP1R14D TSGA13 CAMK4 LDLR GRIP2 ZGPAT STN1 SHH ACOXL DTNB HNF1B ADRA1A KRT3

Column: 41419_2023_5788_MOESM3_ESM.txt--Unnamed_1127
Caption: on five independent GBM expression datasets for all the human TFs [33] (Supplementary Table **S2**)  Supplementary Table S2
Genes (24): CRYGA VMP1 AMACR LRRC56 CRYBA2 TNFRSF4 NPFF PNMA3 ADCY1 HOXB6 SERPIND1 PDE4C CHRNG ACTN3 LELP1 SSX3 TRMO ACY3 SOCS1 MTMR10 TAPT1 IFNG RIPOR1 KMT2A

Column: 41419_2023_5788_MOESM3_ESM.txt--Unnamed_1128
Caption: on five independent GBM expression datasets for all the human TFs [33] (Supplementary Table **S2**)  Supplementary Table S2
Genes (23): GJB4 GIMAP5 MYLK3 CLDN19 CASZ1 PDE6A PDPK1 PRLR SCTR HCRT PRSS2 GSDMB DNMT3L CCNO CHRD PGLYRP3 SYT8 NPEPL1 ASB13 EVI5L RSPH6A DOCK8 STAT2

Column: 41419_2023_5788_MOESM3_ESM.txt--Unnamed_1129
Caption: on five independent GBM expression datasets for all the human TFs [33] (Supplementary Table **S2**)  Supplementary Table S2
Genes (21): TNFRSF25 PDE6G HPS6 EHMT1 MYO7B POLL INO80D TDRD12 TMEM88 ADAM2 CACNA1H ODAM PLCB2 HAP1 DIAPH2 FRMD8 EOMES TGM7 HCRTR1 NPR1 TNXB

Column: 41419_2023_5788_MOESM3_ESM.txt--Unnamed_1130
Caption: on five independent GBM expression datasets for all the human TFs [33] (Supplementary Table **S2**)  Supplementary Table S2
Genes (22): ART5 RHPN1 ENPP3 PAK4 FUT6 SCGB3A1 FERMT3 KDM8 IL18RAP HCRTR2 SQSTM1 LACRT KRT85 KCNAB1 UGT2B15 PLAAT2 NEIL1 SPIB KLK13 MAP1A ADRA2B DPEP3

Column: 41419_2023_5788_MOESM3_ESM.txt--Unnamed_1131
Caption: on five independent GBM expression datasets for all the human TFs [33] (Supplementary Table **S2**)  Supplementary Table S2
Genes (19): VIPR2 MUC16 RAB3IL1 FARS2 GPR50 SYNGAP1 MRGPRX4 CCDC40 ABCA4 ARTN EVA1A PFKFB1 KLK1 ESRP2 SH3RF2 VSX1 COL7A1 VWA5B2 TSGA13

Column: 41419_2023_5788_MOESM3_ESM.txt--Unnamed_1132
Caption: on five independent GBM expression datasets for all the human TFs [33] (Supplementary Table **S2**)  Supplementary Table S2
Genes (22): GCAT NR4A1 WDR59 MYRF LOXL4 VIT RIMS2 CSHL1 NT5C1B WFDC8 KHDC3L ADAMTS20 TMC2 MERTK GDF2 MT1G SLC5A11 PIWIL2 TM6SF2 ERVW-1 BMP8A ZNF287

Column: 41419_2023_5788_MOESM3_ESM.txt--Unnamed_1133
Caption: on five independent GBM expression datasets for all the human TFs [33] (Supplementary Table **S2**)  Supplementary Table S2
Genes (21): MEPE FNDC1 EXOC3L2 KCNG4 LGI2 SPANXC MAPK8 TNFRSF13C KRT3 PGC TMEM40 ARTN SYT7 TMEM92 PLAAT2 SAMD4A C8A CYP2D6 CRYGN E2F4 CD209

Column: 41419_2023_5788_MOESM3_ESM.txt--Unnamed_1134
Caption: on five independent GBM expression datasets for all the human TFs [33] (Supplementary Table **S2**)  Supplementary Table S2
Genes (23): DCAKD USP2 SNX29 CD1A NRG1 RNF17 CBL MS4A1 KIR3DL3 CFB HPX AVPR1A CARD6 LARGE2 AMZ1 PIP PRRT1 CSH2 DNTT CAMP KANK1 C8G FN3K

Column: 41419_2023_5788_MOESM3_ESM.txt--Unnamed_1135
Caption: on five independent GBM expression datasets for all the human TFs [33] (Supplementary Table **S2**)  Supplementary Table S2
Genes (23): LYLDT1 NECTIN4 IGFN1 ADRB3 HMGCS2 KLHL23 IL17A TBC1D2 P2RX6 MAGEA11 ATG10 DLX4 MTMR10 ESR1 TGM5 UCP1 IGL SRC MAPK3 PKP1 FANCD2OS MS4A14 CACNG1

Column: 41419_2023_5788_MOESM3_ESM.txt--Unnamed_1136
Caption: on five independent GBM expression datasets for all the human TFs [33] (Supplementary Table **S2**)  Supplementary Table S2
Genes (21): DGCR8 TPPP2 XDH FETUB ACSBG2 KRT31 SLC22A12 CYLC2 NEBL P2RX6 SLC34A1 KRT17 DERL3 UCP3 GPR65 S1PR5 FOXA2 DOK3 ADIPOQ ERBB3 DEF6

Column: 41419_2023_5788_MOESM3_ESM.txt--Unnamed_1137
Caption: on five independent GBM expression datasets for all the human TFs [33] (Supplementary Table **S2**)  Supplementary Table S2
Genes (19): HMGXB3 SF3A2 ALOX15B SGCA AGXT LIN28A CYP2R1 TSPY1 ST14 TGM7 C11orf16 KRT20 ISX PLXDC2 SLC26A3 NLRP12 SLC22A8 KLHL10 VIL1

Column: 41419_2023_5788_MOESM3_ESM.txt--Unnamed_1138
Caption: on five independent GBM expression datasets for all the human TFs [33] (Supplementary Table **S2**)  Supplementary Table S2
Genes (23): AGRN RUNX1 ST3GAL4 CD3G FOXP3 DRD2 BTNL3 MOGAT1 CAPN9 CAV1 ZAN TRIM7 PAH DIP2C SIRPG NLRP12 ADD2 C11orf42 KLRD1 CRCT1 CCDC71 SLC22A14 NME8

Column: 41419_2023_5788_MOESM3_ESM.txt--Unnamed_1139
Caption: on five independent GBM expression datasets for all the human TFs [33] (Supplementary Table **S2**)  Supplementary Table S2
Genes (21): FNDC11 CTAG2 AVPR2 CLNK CTSZ OR3A2 RAB40A ADAD2 SLC25A28 ALX1 ABCC3 KRT73 TAL1 MARVELD3 FBLN1 CPT1A HOOK1 RECQL5 MYLK3 UGT1A6 WNT1

Column: 41419_2023_5788_MOESM3_ESM.txt--Unnamed_1140
Caption: on five independent GBM expression datasets for all the human TFs [33] (Supplementary Table **S2**)  Supplementary Table S2
Genes (21): CHRNB3 MAS1L TUB TMPRSS15 ITGA2B GLYATL1 IL36A CD300LB RAB40B TLX2 OBSCN IL1RN GPRC5D TMEM92 PEX16 SLC1A6 AXIN1 DLGAP1 TRADD WNT3 NR6A1

Column: 41419_2023_5788_MOESM3_ESM.txt--Unnamed_1141
Caption: on five independent GBM expression datasets for all the human TFs [33] (Supplementary Table **S2**)  Supplementary Table S2
Genes (23): ELF3 S1PR5 DUOX1 SIGLEC6 HOXA11 RIN3 SPPL2C TLN2 IL11 KYNU DNAH3 WNT11 AXIN2 GBX1 KCNJ1 ACSM5 C1orf105 KLK13 NKX1-1 KIF19 APOA5 UPK2 CD6

Column: 41419_2023_5788_MOESM3_ESM.txt--Unnamed_1142
Caption: on five independent GBM expression datasets for all the human TFs [33] (Supplementary Table **S2**)  Supplementary Table S2
Genes (23): HOXB1 OR3A3 SIX5 TDRD5 CA6 BORCS6 NRP2 GRIN2B SLC7A7 GRIK5 GIP ARHGEF15 HTR6 SPTBN5 KLK10 SIRPA GPR50 ITLN1 CD19 CNGB1 TRAPPC9 HSPA12B NAPSA

Column: 41419_2023_5788_MOESM3_ESM.txt--Unnamed_1143
Caption: on five independent GBM expression datasets for all the human TFs [33] (Supplementary Table **S2**)  Supplementary Table S2
Genes (21): NPTXR SLC30A2 BOK SLC16A3 BPIFB1 ATP2A3 PRKN XPNPEP1 MTMR8 CDHR5 CNTROB EFNB3 NUDT7 DDC ACVRL1 CNGA4 APCS ACVR1 SYT15 GLRA1 PLAAT2

Column: 41419_2023_5788_MOESM3_ESM.txt--Unnamed_1144
Caption: on five independent GBM expression datasets for all the human TFs [33] (Supplementary Table **S2**)  Supplementary Table S2
Genes (24): CD40LG AMACR GRIK5 PLA2G6 ART5 SHANK2 KCNG4 BSND HDC SRPK2 ADARB1 IL27RA ODAD1 ZAR1 PCED1B ADCY10 LIM2 CRTC1 TTC22 RNASET2 SPAG11A LEF1 MYOM3 CCDC116

Column: 41419_2023_5788_MOESM3_ESM.txt--Unnamed_1145
Caption: on five independent GBM expression datasets for all the human TFs [33] (Supplementary Table **S2**)  Supplementary Table S2
Genes (21): ANK1 CLIC5 SLC34A1 STMN1 SIRPD MYL10 TEX44 ZBTB32 KLK4 CPNE6 HADHA FLYWCH1 WFIKKN1 HPX ALLC FUT7 SIGLEC15 TTC9 CACNB1 SAMD4B CD3D

Column: 41419_2023_5788_MOESM3_ESM.txt--Unnamed_1146
Caption: on five independent GBM expression datasets for all the human TFs [33] (Supplementary Table **S2**)  Supplementary Table S2
Genes (22): SLC22A8 SYT12 MYH14 LRRC75B HAPLN2 FZD5 ARMC6 FAM90A1 CSTL1 SLC22A6 PHYHIPL HRC SLC22A11 GUCA1C ADAMTS15 CRTC1 APC2 PTMS MSH4 MAPK8IP3 MRGPRX4 CD14

Column: 41419_2023_5788_MOESM3_ESM.txt--Unnamed_1147
Caption: on five independent GBM expression datasets for all the human TFs [33] (Supplementary Table **S2**)  Supplementary Table S2
Genes (23): TACR1 SIGLEC6 PDX1 POLG C10orf95 CD70 CACNA2D4 GABRQ TSKS DEFB118 KCNG3 ITSN2 CST9 HRH2 CCDC85B SLC22A8 GM2A NR1I2 HROB RPLP2 TTBK1 KLK15 WIZ

Column: 41419_2023_5788_MOESM3_ESM.txt--Unnamed_1148
Caption: on five independent GBM expression datasets for all the human TFs [33] (Supplementary Table **S2**)  Supplementary Table S2
Genes (23): MAGEC2 CIB3 SH3PXD2A CPA5 LPXN PRB1 HR GSTT4 TMEM234 ITFG2 GPR135 PVRIG PAX7 ATOH8 PTPN1 PRKG2 DRD2 ADAMTSL2 KLK4 BCR GRM1 LIMD2 HSD3B1

Column: 41419_2023_5788_MOESM3_ESM.txt--Unnamed_1149
Caption: on five independent GBM expression datasets for all the human TFs [33] (Supplementary Table **S2**)  Supplementary Table S2
Genes (25): CD86 MAST1 NOS1AP GKN1 MMEL1 CNPY4 NRG2 HSD3B2 MPP2 PCDHGC4 AP4S1 CARD14 NAA11 PRRG2 SGSM1 RNF5 PIERCE1 RECQL5 TNS1 HSH2D DRP2 TMC2 SSBP3 CD79A CYP2A6

Column: 41419_2023_5788_MOESM3_ESM.txt--Unnamed_1150
Caption: on five independent GBM expression datasets for all the human TFs [33] (Supplementary Table **S2**)  Supplementary Table S2
Genes (25): ASH1L DAB1 NXPH3 DNM2 LYPD6B PCDHAC1 IL27RA MOSPD3 THEMIS2 ULBP3 SQSTM1 PHEX DSG3 TBKBP1 CD79A AGTR2 RLN3 AFF2 RAB25 CAPN9 HTR1A SOCS1 BMP8A KRTAP4-2 MUC16

Column: 41419_2023_5788_MOESM3_ESM.txt--Unnamed_1151
Caption: on five independent GBM expression datasets for all the human TFs [33] (Supplementary Table **S2**)  Supplementary Table S2
Genes (22): LYZL6 CYP2C9 HYAL1 GRAP2 FKBP8 ELMO3 PARD3B NKD1 ITPK1 CRCT1 ADRA1D ZNF592 ELK4 PLLP TBC1D13 CD53 CAMKK2 ATP2C2 CALCA GLYCTK HTR1B PCDHA5

Column: 41419_2023_5788_MOESM3_ESM.txt--Unnamed_1152
Caption: on five independent GBM expression datasets for all the human TFs [33] (Supplementary Table **S2**)  Supplementary Table S2
Genes (22): DLEC1 UGT3A1 SLC51A CDKN1C HTR1D LAPTM4A MNMIP1 TEX13A CCNB3 KLRF1 RAPGEFL1 CEMP1 MASP1 LENG9 SPANXC TJP3 ADAM20 AURKA SLURP1 CLCN1 UBE2I MAGEC1

Column: 41419_2023_5788_MOESM3_ESM.txt--Unnamed_1153
Caption: on five independent GBM expression datasets for all the human TFs [33] (Supplementary Table **S2**)  Supplementary Table S2
Genes (21): TMEM174 RGS14 SLC16A3 HUNK TEX11 ITGB6 SLC17A4 WWOX OXCT2 MADD APOA1 NAPSA EXOSC2 CD302 SLC23A1 EPHA1 S100A14 BSPRY EXOSC6 PTGER3 GRTP1

Column: 41419_2023_5788_MOESM3_ESM.txt--Unnamed_1154
Caption: on five independent GBM expression datasets for all the human TFs [33] (Supplementary Table **S2**)  Supplementary Table S2
Genes (25): POFUT2 KLK4 HHLA1 PTCH2 SVEP1 MEX3D RNF17 CLCNKB MVP AMER3 AIRE TRIM50 LUZP4 LRTM1 NKX2-1 SLC12A6 MTARC1 MUC13 HPS1 HHIPL2 AQP5 IL5RA TGM2 HTR4 CES3

Column: 41419_2023_5788_MOESM3_ESM.txt--Unnamed_1155
Caption: on five independent GBM expression datasets for all the human TFs [33] (Supplementary Table **S2**)  Supplementary Table S2
Genes (23): SOFU1 ADGRG3 EFCC1 FOXO3 MBOAT7 EVPL HTR5A LCOR ZNF335 SLC25A22 AVPR2 CHRD PRLR ARMH3 TNK2 DLGAP1 BTG4 CFAP92 RIMS1 KANK3 ECE2 BCL2L11 GRIK3

Column: 41419_2023_5788_MOESM3_ESM.txt--Unnamed_1156
Caption: on five independent GBM expression datasets for all the human TFs [33] (Supplementary Table **S2**)  Supplementary Table S2
Genes (22): NPM2 F11 CDY1 CELA3A CIB1 HTR6 PADI3 INVS LDB3 SYNGAP1 POLR2A CALHM3 KCNK7 PACSIN3 CDS1 TRIM10 KLHL14 KCNK5 PSPN KIR2DS3 TRIP11 ASB10

Column: 41419_2023_5788_MOESM3_ESM.txt--Unnamed_1157
Caption: on five independent GBM expression datasets for all the human TFs [33] (Supplementary Table **S2**)  Supplementary Table S2
Genes (23): DYRK1A KLK12 HTR7 TNS1 SMTNL1 MAGIX LARGE2 COL10A1 MCF2L NT5M MRAP ARID3B HNF1B PKLR MRTFA ADARB2 PROCR SLC22A7 RTEL1 ACTL7A XRCC3 HTR1B KYAT1

Column: 41419_2023_5788_MOESM3_ESM.txt--Unnamed_1158
Caption: on five independent GBM expression datasets for all the human TFs [33] (Supplementary Table **S2**)  Supplementary Table S2
Genes (22): DNAAF6 FAT2 NOXA1 GALNT5 TMEM59L ACTL7A NXPE1 MAB21L4 CHAD CDKL1 IRGC SSTR2 SIRT5 PKNOX2 SLAMF7 HYAL1 B9D2 ALPG AQP10 SEMA4F MMP27 TXNRD2

Column: 41419_2023_5788_MOESM3_ESM.txt--Unnamed_1159
Caption: on five independent GBM expression datasets for all the human TFs [33] (Supplementary Table **S2**)  Supplementary Table S2
Genes (22): ACTL7A GJD4 MS4A12 PRDM2 PDE10A NPR3 CATSPERG MYRF OAZ3 CRHR1 FAM186A DNAAF8 RIPK3 ATG4A FNDC8 ADM2 CABP5 ADAM11 HRH3 DIO2 THNSL2 IAPP

Column: 41419_2023_5788_MOESM3_ESM.txt--Unnamed_1160
Caption: on five independent GBM expression datasets for all the human TFs [33] (Supplementary Table **S2**)  Supplementary Table S2
Genes (23): KLC4 CACNG8 COQ8B CRX ANTXR2 KRTAP8-1 PRSS54 CAPN11 AKAP7 CYP2E1 KRT74 ADAT3 PNCK EGLN2 PRRG2 EPPK1 ELK1 CCT8L2 OBP2A RASL11B RAI1 RBFOX2 LMF1

Column: 41419_2023_5788_MOESM3_ESM.txt--Unnamed_1161
Caption: on five independent GBM expression datasets for all the human TFs [33] (Supplementary Table **S2**)  Supplementary Table S2
Genes (22): ADAT3 MYO15B CHRM4 SLC24A2 ROS1 DOHH EFNB3 KLK8 PRDM8 HAP1 SLAMF7 CACNA1S PAX4 MMP26 FOXN4 GRIP2 KRTAP11-1 CLIC1 C10orf95 H1-6 ABHD16B BEND7

Column: 41419_2023_5788_MOESM3_ESM.txt--Unnamed_1162
Caption: on five independent GBM expression datasets for all the human TFs [33] (Supplementary Table **S2**)  Supplementary Table S2
Genes (21): PDZD7 BDKRB1 TP63 ALDH3B2 GSDMB KIR2DL3 FRMD1 KRTAP19-3 ISM1 SLC52A3 CCR4 PANX2 SLAMF6 COMT LAMA4 IKBIP PTPN22 DDX43 OGDHL SRPK2 LMTK3

Column: 41419_2023_5788_MOESM3_ESM.txt--Unnamed_1163
Caption: on five independent GBM expression datasets for all the human TFs [33] (Supplementary Table **S2**)  Supplementary Table S2
Genes (22): FGA KCNQ1 RS1 TACR3 ESR2 NIN FAM151A IVD SLC66A3 DNAAF1 ESRP2 SEMA4A TRMT61A C20orf173 SLC38A7 PPP1R3E ASCL3 LRRC56 CRYBA2 ADPRHL1 NFATC1 SLC34A1

Column: 41419_2023_5788_MOESM3_ESM.txt--Unnamed_1164
Caption: on five independent GBM expression datasets for all the human TFs [33] (Supplementary Table **S2**)  Supplementary Table S2
Genes (25): GALNT8 TRIM62 CNTNAP2 BARHL1 DST ART5 NACA2 NXNL1 C16orf78 TBX4 TAPT1 TUBA4B KIR2DL4 IFNA21 RIPOR3 BCORL1 TF HGSNAT DLX4 ACVR1B FGFR4 NLRP9 SPSB3 AGAP2 MBTPS1

Column: 41419_2023_5788_MOESM3_ESM.txt--Unnamed_1165
Caption: on five independent GBM expression datasets for all the human TFs [33] (Supplementary Table **S2**)  Supplementary Table S2
Genes (21): DAPK1 SCN10A CLCA1 SLC29A3 CACNA1G NLRP14 STEAP4 SLC34A3 EHMT1 LARGE2 TNS4 GPR135 ACVR1B ADAM22 NOX5 LAYN DCT SOCS3 P2RX6 UBOX5 PGLYRP4

Column: 41419_2023_5788_MOESM3_ESM.txt--Unnamed_1166
Caption: on five independent GBM expression datasets for all the human TFs [33] (Supplementary Table **S2**)  Supplementary Table S2
Genes (19): CHST3 OR2B6 OTUD7B ZNF692 CAMKV KCNQ1 DHX58 P2RX2 NENF CSNK1D SCNN1A MTSS2 HFE CCDC38 ASB12 CLEC4D CD300LB ADCY2 CPLANE2

Column: 41419_2023_5788_MOESM3_ESM.txt--Unnamed_1167
Caption: on five independent GBM expression datasets for all the human TFs [33] (Supplementary Table **S2**)  Supplementary Table S2
Genes (19): CCDC33 FAM186A CAPN13 KIF19 ACBD4 IL27RA CADM3 CTSB CSF3 SFTPC ANO9 RPRM MZT2B C19orf47 MAP2K5 TRPM8 WDR93 CYP4A11 TRPV5

Column: 41419_2023_5788_MOESM3_ESM.txt--Unnamed_1168
Caption: on five independent GBM expression datasets for all the human TFs [33] (Supplementary Table **S2**)  Supplementary Table S2
Genes (20): CSN1S1 CLDND2 TAOK2 KNL1 NPRL3 KRT74 SCRT1 CENPO ESR1 CFAP47 RNF217 AFF2 LIMS2 PGLYRP4 GLT1D1 CHCT1 NR6A1 AKT3 TSACC PGGHG

Column: 41419_2023_5788_MOESM3_ESM.txt--Unnamed_1169
Caption: on five independent GBM expression datasets for all the human TFs [33] (Supplementary Table **S2**)  Supplementary Table S2
Genes (17): MYO19 SLC16A8 NKAIN1 SPATA32 CYP3A4 TAF8 VCX2 KCNH4 KIR2DL4 CAMK2N2 OSGIN1 LYZL6 PPP1R18 ADH1C SNN TMEM225 OXCT2

Column: 41419_2023_5788_MOESM3_ESM.txt--Unnamed_1170
Caption: on five independent GBM expression datasets for all the human TFs [33] (Supplementary Table **S2**)  Supplementary Table S2
Genes (20): ABCC12 HTR3B RPAP2 DOK1 LRRC74A CACNA1F LPAR3 IZUMO4 CDC42EP4 GJB4 TGFA CNTFR TRPV4 GJD3 CIB4 PREX2 PLXNB2 SLURP1 CLDND2 GAGE1

Column: 41419_2023_5788_MOESM3_ESM.txt--Unnamed_1171
Caption: on five independent GBM expression datasets for all the human TFs [33] (Supplementary Table **S2**)  Supplementary Table S2
Genes (22): TOP3A APOB ZNF3 NUP214 SLC14A2 DPYD LPIN3 SLC22A17 JPH2 RGS14 NKX3-1 FXR2 LAMB4 R3HDML NLRP8 STMN3 WDR59 SCUBE1 CARMIL2 SLC5A10 BMP10 CST9

Column: 41419_2023_5788_MOESM3_ESM.txt--Unnamed_1172
Caption: on five independent GBM expression datasets for all the human TFs [33] (Supplementary Table **S2**)  Supplementary Table S2
Genes (24): ING4 CLDN18 PPP1R2C CDK15 KCNJ5 TEDDM1 CDC42BPB CSF1 RPL18 RAB3D ARHGAP28 CEND1 PRR35 COX6B2 CSHL1 GP5 TRPV1 ADAMTSL3 DNAAF6 ALOX12 TMEM95 TRMT61A GPR157 AHR

Column: 41419_2023_5788_MOESM3_ESM.txt--Unnamed_1173
Caption: on five independent GBM expression datasets for all the human TFs [33] (Supplementary Table **S2**)  Supplementary Table S2
Genes (24): MAP4K1 CRLF2 PRSS36 TMEM121 HOXA11 WSCD2 SLC5A2 IFNA17 PNCK KIR3DL3 RSPH6A TRIM10 TP53AIP1 PRDM9 TSACC ENPP7 MLKL ATP10A ALAD DEFB123 CALR3 IGF1 AHSP SEL1L2

Column: 41419_2023_5788_MOESM3_ESM.txt--Unnamed_1174
Caption: on five independent GBM expression datasets for all the human TFs [33] (Supplementary Table **S2**)  Supplementary Table S2
Genes (21): UGT2B15 CYP3A43 ODF4 PTGER3 SMPD3 APOL2 PRR14L ITGB3 TBKBP1 KCTD15 NTN5 ADAMTSL5 CPNE7 NEUROG1 ACTRT2 C22orf15 FCER1G CSTL1 FGF23 CAMSAP1 THTPA
